Paper: PMC3329177
Gene lists read by software from the paper's tables and supplementary files (Rummagene). Names were converted to human gene symbols, whatever the organism studied; row order is not kept.

Column: v1.xml-Table_1-Gene
Genes (27): IRF6, FGFR2, OSR1, FGF10, HSD3B7, ABCA4, PHF8, DHCR24, BMP2, PPIG, PAX9, MYF5, TGFBR1, DHCR7, TBX10, BMP4, TBX1, TGFBR2, MAFB, SHH, SC5D, TGFB3, CRKL, MSX1, OSR2, FBN1, SHOX2
